Paper: PMC12663104
Gene lists read by software from the paper's tables and supplementary files (Rummagene). Names were converted to human gene symbols, whatever the organism studied; row order is not kept.

Column: 41467_2025_66659_MOESM5_ESM.xlsx-Table_3A-ligand
Genes (525): TNFSF13, RTN4, CORIN, LGALS3BP, SEMA4G, IGSF21, GHRL, TIMP2, ITGA9, FASLG, COL5A2, TGOLN2, TGFB2, C1QB, COL4A5, NTN1, SERPINE1, CDH1, CMTM8, IGFBP3, CALM1, ANXA2, FGF12, TGM2, COL4A3, VCAM1, EPHA4, CLEC2B, POSTN, CD40, SLITRK5, C5, BMP7, F12, IL1B, DSCAML1, ITM2B, NRG1, CD48, APOD, ZNRF3, ADAM15, INHBB, TNF, OMG, NUCB2, ENTPD1, GPC6, EPCAM, JAML, PYY, BTC, LIN7C, NECTIN1, HGF, EFEMP2, PLXNA2, MPDZ, AREG, NECTIN4, VTCN1, CLCF1, COL24A1, EMC1, LRIG1, SELL, PSAP, SLITRK6, MCAM, PTPRM, CLMP, CLEC3A, PZP, CD80, MFAP5, JAG1, WNT6, SLAMF7, GAS6, LTB, TSPAN3, SERPINA1, VSIG10, MELTF, CCN1, APOC2, FAM3D, LTBP1, LSAMP, TSPAN33, PECAM1, FURIN, PAPLN, LAMA2, SERPINF1, NRP1, PSEN1, MFNG, THBS1, ITGA4, TIGIT, COL12A1, PTPRC, THY1, MST1, LAMC1, IFITM1, SIRPB2, CCL3L1, TCN1, IL18BP, PRNP, AGRN, COL16A1, SPON2, CD300A, CD244, CD47, SEMA3B, MPZL3, SERPINE2, CD226, JAM2, GZMB, TIMP3, ECM1, FGF14, NRXN1, SDC4, ENG, IGFBP4, CCL5, CXCL13, SEMA4A, VEGFA, CCL2, HMGB1, COL27A1, NAMPT, VEGFC, NEGR1, ARTN, SPARC, CLU, SLPI, MICA, S100A4, VCAN, COLQ, COL3A1, VEGFB, CD209, ICAM2, CXCL9, LPL, COL6A1, CD14, ENPP1, LRIG2, SEMA3E, APOO, IL16, PODXL2, SIGLEC9, LY86, UXS1, ZG16B, PDGFA, MMP14, MMP16, SEMA6A, IL34, CCL14, CFD, LAMB1, PTGFRN, DSG1, LAMA1, CNTN3, SEMA4F, CTSD, SFTPD, IGSF3, CNTN4, GLG1, ITGB1, S100A9, TCN2, DCN, WNT5A, NFASC, KIAA0319L, SIGLEC5, CD72, WNT7B, CD58, F8, PRRG4, ITGAL, TSPAN5, IGSF11, CXCL16, CLDN3, FBN1, B2M, CD200, INHBA, CALM3, MIF, CX3CL1, MDK, LRRN1, CDH3, PAM, TNFSF10, WNT4, FGF13, CADM1, FGFRL1, NCAM1, CXCL10, ST14, NELL2, ITGB2, MFGE8, LILRB2, CD86, CCN2, LAMA3, CD55, NECTIN3, SEMA3D, CCL4L2, CLEC11A, CLDN1, HSP90B1, A2M, MUC1, COL7A1, FAP, APP, BST2, CXCL2, EDN1, CA12, SEMA4B, DSG2, MEGF10, ASIP, OLFM2, EFNB2, SIGLEC1, GSTP1, SDK2, FLT3LG, SLIT3, CEACAM1, F13A1, CD59, CADM2, EGF, LTBP3, SDC2, LILRB4, ALOX5AP, COL10A1, WNT2B, CPAMD8, TGFA, HSPG2, COL9A2, SPINT1, COL14A1, CCL3, DSC2, NEO1, SYT1, FBLN1, SIRPG, PATJ, BGN, WNT10A, CD6, CD38, PLXNA1, INHA, ARF1, SEMA4D, CXADR, EFNA5, ADAM10, ST6GAL1, DLL1, LTF, RPS19, SPON1, LAMA5, LYPD6, GPI, FGF9, OGN, VSIR, ICAM1, CD320, WNT9A, DSC3, NECTIN2, LAMC2, TGFBI, CSF1, LGALS9, KITLG, WNT3, CXCL14, SEMA6D, ACE, ADAM23, LAMA4, ABCA1, PTN, ANGPTL1, COL4A2, PDGFD, BTLA, SEMA4C, IMPG2, CP, S100A10, COL4A1, CD7, SAA1, TNFSF12, ALCAM, SFRP1, AMH, ICAM3, CALCB, TNFSF15, ATP1B1, SLC6A8, EBI3, CD44, LFNG, NTM, FCRL6, CD9, MXRA5, STX1A, COL5A1, HPX, LGALS1, TNFSF14, SPN, COL11A1, IL7, HEBP1, BOC, LAMB2, COPA, FCN1, LRRC4C, CEACAM6, NLGN1, TCTN1, OCLN, PTPRK, CRTAM, C1QA, LGALS3, NTN4, AZGP1, SARAF, FGF1, IL20, DUSP18, KIRREL3, S100A8, PTDSS1, LAMB3, FAM3C, SEMA5A, SERPING1, RECK, WNT5B, DSCAM, MMP15, LRFN4, CXCL12, NRG2, BACE2, PLEKHO2, SPP1, MMP9, LRPAP1, PIP, TFPI, CD2, TG, CD82, ADGRE5, LRRC4, TNFRSF14, COL18A1, ADAM28, THBS2, ADAM29, EFNA1, MMP7, IL18, EFNA4, IGF1, COL6A3, FLRT3, RARRES1, CCL8, CD96, PODXL, CCL4, F11R, CEACAM5, GNAS, ZDHHC5, IL15, NRG3, COL8A1, PLTP, RET, SIRPA, NID1, ZP3, EZR, CD40LG, CD300LF, COL28A1, TYROBP, SEMA3A, PROS1, LUM, CD1D, MFAP3L, EFEMP1, SELPLG, BMP1, THBS4, JAG2, TRAF2, SLIT2, RGMA, LYZ, COL6A2, CALM2, BACE1, ANXA1, KIRREL1, SEMA3C, MIA, TGFB1, FLRT1, VEGFD, BDNF, ADAM12, ADAM9, NETO2, SIGLEC7, CDCP1, PDCD1LG2, ANOS1, COL2A1, TGFB3, PLAU, LCN2, NPNT, PVR, FAM3B, GPC3, APOE, ZBED8L, WBP1, ANGPT2, CD274, CRB3, MMP2, COL22A1, SORL1, PLAT, CTHRC1, CHAD, MADCAM1, POMZP3, LRRN2, CALR, CADM4, COL1A1, MSN, SECTM1, CDH13, C3, LRP1B, CKLF, CD28, MFAP2, FN1, CD52, GDF15, CEACAM21, TNC, PDGFC, RARRES2, ANGPT1, APOC1, CLEC2D, CD22, CD99, PDGFB, GRN, COL1A2, ADAM17, MMP25, LIPH, ITGAM, NXPH1, SEMA3F, TIMP1, ALKAL2, NRXN3

Column: 41467_2025_66659_MOESM5_ESM.xlsx-Table_3A-receptor
Genes (507): PDGFRB, TNFRSF1B, LAG3, IGSF21, AMIGO2, KLRB1, CLDN8, ST14, JAML, AMFR, PLAU, CD8A, VSIG4, TSPAN13, CLEC10A, CLEC2B, ITGAD, IFNAR1, SIGLEC7, KCND2, DSG2, CD44, NLGN1, CR1, LPL, TSPAN14, PATJ, LEPR, FZD8, EGFR, ERAP1, ACVR1B, TLR5, PDE1A, TLR1, EPHB2, OCLN, PTPRM, GPC1, MMP14, C3AR1, CD53, PLXNB2, EPCAM, PVR, LRRC4C, SORL1, GRIN2C, SMO, FCGR2B, C5AR1, CD209, RAMP3, VIPR1, ITGA1, FAS, TPO, TMEM67, CADM4, DCBLD2, ITGB2, KIAA0319L, IL1RAPL2, CNTFR, CELSR1, EPHA1, CACNA1D, RAMP1, TSPAN5, TNFRSF14, TRPV2, ADCY1, CLDN4, LAT, CD38, PTPRG, CD81, ITGA9, LILRB3, TLR6, PLXNA2, PODXL, CD7, SCTR, F8, CD72, CD151, NTM, FZD7, EPHA6, CD68, PLXDC2, FPR1, ADAM17, FPR3, CD276, BMPR1A, ITGA4, ACVR1, SLC9A1, ERBB3, ROR2, PLXNA4, MST1R, CD33, EZR, SDC4, CD69, CD93, KLRC2, CD6, NEO1, TAP1, LAIR1, PTPRJ, IL7R, JMJD6, FGFR3, IL2RA, UNC5B, CD200R1, ADAM10, SIRPB1, NECTIN3, TLR4, TYROBP, SORT1, ITGAE, MADCAM1, TFRC, IGSF9B, ALOX5, TMEM53, ADRB2, ADORA1, PLSCR4, CD40LG, SELL, CXCR4, CD37, CD86, KLRC1, FZD6, EPHA10, NETO2, BTN3A1, ITGA8, ITGA3, ALCAM, DCC, S1PR1, CD82, BCAM, EPHA4, CD2, IGF1R, KIT, LRRC4, SLC40A1, SIGLEC1, ADCY9, ABCA1, RECK, TREM1, ITGA10, SDC2, CD244, CLEC4A, PRLR, LRP12, TSPAN1, ITGB6, IL18RAP, LRP8, TNFRSF10B, ITGB5, TMEM167A, ITGAM, RYK, ACVR2B, ITGB8, IGSF8, UNC5C, ADGRE2, IL2RG, DDR2, TREM2, EPHB1, SELPLG, PLXND1, IL4R, ADAM9, TCTN3, C1R, LTBR, IL36R, LDLR, CALCRL, ICAM3, LRP2, TGFBR1, TRAF2, SIGLEC10, PLXNA1, PTPRK, MET, BAMBI, IL27RA, AQP9, FZD4, CD40, CD9, DAG1, CACHD1, FGFRL1, VTCN1, F3, BTN3A3, MGRN1, TMEM123, CFB, PTPRT, LIN7C, CD247, KLRG1, NOTCH3, CEACAM5, TNFRSF19, NPTN, CEACAM6, LRP1, MSN, CALCR, TGFBR2, ANXA2, ADORA2A, ROBO2, SGCG, LRRN3, CADM1, TNFRSF11A, TSHR, CD96, NPY1R, GPR39, GPC4, ADCY5, TAP2, MMP2, PILRA, RHBDL2, GP6, EPOR, TNFRSF1A, MAP4K2, CD74, PLXNB1, PDCD1, IL1RAPL1, NTRK3, CD22, NRXN3, IGSF5, ITGB1, ROR1, LRRTM4, TCTN2, HAVCR2, TMIGD3, GLRA2, ITGA2, FCGR2A, RGMB, CD180, BOC, CSF3R, UXS1, CD5, C5AR2, JAM2, PTPRO, LILRA6, DYSF, TMEM216, CX3CR1, LRPAP1, IL1RAP, HCST, PTPRZ1, CD36, IL20RB, AXL, PCSK4, SEMA4D, ADCY6, ADAMTS4, EPHA8, ROBO1, ADAM12, TMED5, NOTCH2, LRP11, LIFR, BDKRB2, ITGB7, LPAR1, KLRC3, BMPR1B, PTGFRN, PDE1C, ALK, VSIR, SDK2, PTPRC, KLRD1, ITGB4, NCAM1, FGFR2, NCSTN, IL20RA, PLD2, KLRK1, CD4, ICAM1, BTLA, NRP2, THY1, SCN1B, APP, TGFBR3, EPHB3, IL1R2, RET, ADAMTS1, CXCR3, PDE1B, PTGDR, CTLA4, SIGLEC9, ITGAV, MERTK, TIGIT, LRP6, SDC3, VCAM1, GJB2, EPHB4, BTN3A2, P2RY6, TMEM132A, CXADR, BMPR2, FZD3, PLXDC1, ITGA5, TNFRSF21, ERBB2, IL12RB2, CADM2, ITGAX, IL2RB, MPZL3, CLEC2D, MEGF10, TNFRSF12A, LILRB2, ILDR1, RAMP2, STAB1, PLXNC1, SCN8A, KLRG2, TNFRSF10D, NRXN1, ATRN, CSF2RA, ENG, NCAM2, IL6ST, CEACAM1, VLDLR, LILRB1, F12, RPSA, CMKLR1, NRP1, PLAT, MPZL2, SDC1, IL15RA, CDH3, FGFR4, KIRREL1, F11R, GFRA1, ADAM19, IL6R, MYLK, CXCR6, TSPAN15, ACKR3, CCR1, CD80, BACE1, F2R, CD28, NECTIN2, FGFR1, PILRB, DSC3, STX3, ROBO3, MRC2, PECAM1, TEK, TRPV6, CSF1R, SPN, FLT3, EPHB6, CLDN1, KCNA3, IGF2R, PTPRD, SCARF1, ADGRE5, FURIN, PLXNB3, SCN1A, IFNGR1, MFAP3L, SLAMF7, CD63, SCN9A, FAP, ADCY2, CDH1, CR1L, LAMP1, PTPRS, SLC1A5, TSPAN10, PTPRF, CD320, ADAM15, CD99, CLDN7, PTCH1, GRIN2B, MUSK, NECTIN1, PSEN1, CD163, PLAUR, EPHA3, DPP4, MCL1, MC1R, TNFRSF25, INSR, CCR4, PTPRB, PLXNA3, MMP9, LPAR2, SEMA6A, LRP5, IL18R1, MRC1, DSCAM, ECE1, NEGR1, IL1R1, CD200, CD47, ADGRG5, CD55, APLP2, CACNA1C, NECTIN4, AGER, SIRPG, EPHA7, ACVR2A, MUC1, CD226, CD46, TSPAN33, APLP1, DSG1, KCNH1, NOTCH1, TLR2, STX1A, ERBB4, DDR1, PTK7, SIRPA, CD274, TNFRSF10A, TSPAN17, FZD1, SCARB1, ITGAL, MCAM, ITGA6, IGSF11

Column: 41467_2025_66659_MOESM5_ESM.xlsx-Table_3B-ligand
Genes (579): CDH1, FAM3D, LRFN4, LTBP3, WNT7B, B2M, ZNRF3, CD209, COL4A5, TNFRSF14, CALCB, NTNG2, PTN, SLIT3, IFNG, CLMP, SEMA3A, NECTIN2, THY1, PTPRC, CNTN6, ADAM12, FAT4, FAP, IL1RN, PCDHA10, DKK1, RSPO3, COL28A1, CEL, SEMA6D, MPDZ, GDF9, TFPI, SEMA4B, C3, RARRES2, ACE, COL6A2, CLEC2B, LYZ, CD47, LTF, PTPRK, SERPINA1, APOE, DSG1, EFNB1, CD52, SPINT1, ITGAL, MMP7, BCAN, MFAP3L, POSTN, ST6GAL1, SLPI, IGSF3, TPH1, ARF1, ICOSLG, CD200, LCN2, COL4A3, CX3CL1, ADAM10, WNT6, PDGFA, ABCA1, BTC, SOSTDC1, SLITRK6, LTBP1, MMRN2, TGFB1, MSN, CXCL2, SPN, SEMA3D, SFTPD, PZP, LILRB4, NELL2, C1QB, FBN1, PDGFD, NPNT, IL16, DCN, SERPING1, NEO1, TNFSF10, IGFBP3, SECTM1, TGFB3, MPZL3, WIF1, SEMA4A, ANGPTL1, CCN2, ST14, BGN, LILRB2, ANXA2, LRRC4C, NUCB2, CCL28, TSPAN33, COL17A1, MEGF10, CD82, TIMD4, CGA, MST1, SLIT2, NLGN2, CADM1, COL1A2, CTF1, CDCP1, TIGIT, S100A4, LGALS1, CD274, TNFSF14, HMGB1, RPS19, PVR, NRXN1, POMZP3, PTDSS1, LY86, COL7A1, SEMA4D, MELTF, ALOX5AP, VTCN1, CD58, PLAT, RSPO4, TNXB, NRXN3, IGF1, CXCL8, TF, LYPD6, SELPLG, CD2, CD28, ZP3, PLEKHO2, NETO2, DKK3, CP, APOC1, S100A9, TIMP2, FST, SARAF, ADAM9, ADAM20, CXCL9, APOD, DSC2, CNTN1, WNT5A, MICA, CD55, CD14, CALM3, PAM, STX1A, LAMB1, TGM2, FGF18, COL22A1, NTM, WNT9A, GDF15, CLEC2D, CCL5, ICAM3, PTPRM, NAALADL1, ZBED8L, CCL3, CD59, CFD, APOO, SIRPB2, CD96, CEACAM21, COL2A1, ROBO1, ECM1, NRG2, MMP2, INHA, SEMA4C, COL6A1, COL9A3, FAM3C, FURIN, FASLG, IGFBP4, F7, SIRPA, JAML, FSTL5, COL27A1, BMP5, ARMH4, TNFSF15, CD40, SEMA3E, VWF, EFNA5, IL34, C1QA, LAMA5, LRPAP1, NECTIN3, RTN4, DSC3, TSPAN5, HSP90B1, CCL4, LRRN2, ALCAM, EPCAM, KIAA0319L, RELN, NRG1, VSIG10, THBS1, PTPRZ1, IL15, FGF14, NEGR1, IGSF21, BACE2, SDC4, JAG1, MYEOV, FGF13, ANG, COL4A2, FGF11, FAM3B, OCLN, GPC6, PLTP, COL3A1, SEMA3F, IL1B, PDCD1LG2, CCL8, VCAN, CD300LF, VSIR, EDN3, CEACAM1, SDC2, WNT4, CTHRC1, SFRP2, IL33, NLGN4X, APOC2, WNT5B, DSCAML1, LIN7C, MXRA5, GNAS, MCAM, CXCL14, EZR, NRP1, BTLA, EPHA4, SPARC, LGALS9, CXCL12, CXADR, CSF1, LGALS3BP, IMPG2, BOC, CRB3, TPSB2, GHRL, CKLF, PRRG4, JAM3, CNTN5, COL8A1, PSEN1, LRP1B, TNFSF13, CALR, TGFB2, CD6, IL7, ICAM1, FCRL6, CCN1, ANOS1, TNF, PODXL2, COL5A2, LPL, CIB1, CLU, COL4A1, PLAU, CLDN3, COL4A4, HGF, NECTIN4, MMP16, KIRREL1, GAS6, CD320, RGMA, TG, SPON1, FGF2, FGF12, LSAMP, CD48, SELL, ANGPT1, OGN, FGFRL1, CCL2, F8, FNDC5, PLXNA1, ALKAL2, ASIP, TSPAN3, COL4A6, SERPINF1, SEMA7A, ATP1B1, EMC1, COL6A3, WNT2B, AMH, BMP7, CLEC11A, FCN1, MIF, CD1D, PCDHA4, PECAM1, LGALS3, CLEC3A, INHBB, RET, TIMP1, CNTN3, RARRES1, MIA, NRG3, OMG, MUC1, PCDHGB6, CD226, COL21A1, SIGLEC5, LAMA3, AGRN, COL9A2, THBS2, SHISA4, CLDN1, MADCAM1, SERPINE2, MDK, EBI3, CXCL16, VEGFB, LIPH, ITGB1, SLAMF7, CD7, EDA, LRIG1, EFEMP2, PDGFB, WNT10B, SAA1, ADAM15, VCAM1, MICB, ITGA4, TNC, MFGE8, CRTAM, CDH3, LTB, PATJ, LAMA4, EFEMP1, EFNA4, ITM2B, CNTN4, HEBP1, CLDN11, THBS4, KITLG, NECTIN1, CD244, LRIG2, ITGB2, IFITM1, SPON2, PSAP, DUSP18, DLL1, PLXNA2, FN1, TCTN1, CCL14, ITGA9, ZG16B, COL14A1, LRRC4, GHRH, GLG1, HHLA2, WNT3, JAG2, IL10, LAMA1, NCAM1, SCGB3A1, GZMB, DCHS1, C5, BMP1, CXCL13, LFNG, NTF4, COL15A1, CALM1, IGF2, CD80, TGFBI, IL32, NAMPT, GSTP1, COL8A2, S100A8, LAMC2, SEMA6A, FGF1, CD44, SEMA4G, LUM, WBP1, EFNA1, CMTM8, PGF, CD86, COL16A1, PIP, ADAM17, LGI2, SIGLEC9, TGFA, TYROBP, NDP, RECK, COL18A1, NTN1, APP, JAM2, LRRN1, SLC6A8, CADM2, CXCL10, CD38, CTSD, FLRT2, SYT1, SEMA3B, SIRPG, MMP9, MPIG6B, ENG, TGOLN2, AREG, CFH, CD99, ENPP1, SEMA5A, MFAP2, COL1A1, ADAM11, IL18, EDIL3, OSM, SIGLEC1, FBLN1, MFNG, EFNA3, COL5A1, NPPC, CD72, HSPG2, NTN4, LAMA2, MXRA8, S100A10, TIMP3, SPP1, ANXA1, ITGAM, AZGP1, NFASC, IL18BP, CD300A, TRAF2, SDK2, CCL4L2, EFNB2, CD22, COPA, ICAM2, LAMB2, ADAM23, PIGA, SEMA4F, CDH13, DSG2, F11R, SEMA3C, CDHR2, ADAM28, ADGRE5, A2M, EDN1, ANGPT2, CALM2, F13A1, HPX, SIGLEC7, LAMC1, GRN, CCL3L1, KL, LAMB3, DSCAM, GPI, TNFSF12, SFRP1, FGF9, PODXL, CD70, CADM4, VEGFC, CD40LG, INHBA, PRNP, PROS1, ANGPTL2, COL10A1, MMP14, ENTPD1, EGF, VEGFA, PTHLH, COL12A1, CD9, CD5L, PDGFC, BACE1

Column: 41467_2025_66659_MOESM5_ESM.xlsx-Table_3B-receptor
Genes (545): F5, CD72, ORAI2, OSMR, DYSF, SIGLEC1, EPHA10, CLEC4A, CD81, SMO, MMP2, ICAM3, CD320, MRC2, LILRB1, TSHR, ACVR1B, CALCR, ADORA1, F3, ADAM12, CD9, ADAM23, ITGB2, GRIN2B, NTM, PLXND1, NECTIN2, IGSF8, MADCAM1, IL2RG, ITGA2, ITGA3, LRRTM4, BDKRB2, FAP, DSC3, PLAUR, CLDN1, IL12RB2, VSIR, SCN9A, KIAA0319L, PLXNB3, ITGA6, FPR3, NCAM1, NECTIN4, TIGIT, IFNGR1, VSIG8, TNFRSF11B, PDE1B, PLXNA3, EPHB2, AMIGO2, NGFR, KIT, ITGA4, TSPAN17, CD86, ITGB6, CADM2, F2RL1, VLDLR, PLXDC2, NEO1, CD244, GPR39, TSPAN13, PTPRK, CD28, HTR2A, NETO2, ROBO1, LGR4, FXYD6, TNFRSF1A, RHBDL2, GFRA1, CD74, PCDHGA6, CD33, ADCY5, MSN, C5AR2, ITGB1, DDR2, CD22, CRHR1, EPHA6, ADGRG5, TAP2, IL1RAP, GPR75, ACKR3, SLAMF1, TGFBR3, CD46, THY1, CD38, NAALAD2, CADM4, MRC1, CHRNA1, SLC1A5, GPR84, PLXDC1, TMEM123, CCR1, ADCY6, UNC5C, THBD, STX3, CD200R1, TCTN3, ANXA2, F8, OCLN, PTPRZ1, ADRB2, SIGLEC9, EGFR, BCAM, DCHS1, SCN2A, LRP6, PTPRT, PLXNA2, SCN8A, PTPRM, LILRB3, TLR5, LAG3, CD2, CD8A, RGMB, IFNAR1, CACNA1D, SPN, ITGAE, CNTN1, ST14, TLR6, MET, SORL1, ACVR2B, ADAM19, TIMD4, TMEM216, TNFRSF21, F11R, AGER, CTLA4, CSF3R, MEGF10, ABCA1, NECTIN3, BOC, APLP2, MUC1, CD40, PSEN1, DSG1, IL2RA, GLRA2, EDNRA, SLC4A11, TMED5, FCRL1, IL6ST, EPHB3, ALK, CD226, CMKLR1, SDK2, DCBLD2, ADAM15, ITGAD, KCNJ15, KLRC3, CEACAM1, CLEC10A, SDC4, IL10RA, BMPR1B, CD4, ITGB8, MMP9, PCDHGA8, PTGFRN, LIN7C, CD80, CDH1, CLDN4, LRP12, ERAP1, LAMP1, ITGB7, MUC15, BAMBI, CCR10, LEPR, KCNJ10, FCGRT, CELSR1, CD5, PDGFRB, BMPR1A, CD6, KLRD1, DSCAM, FZD3, LRRN3, FGFR1, ADCY1, KLRB1, CD68, GPR37, ICAM1, KIRREL1, LIFR, ATRN, CD47, ERBB4, NCAM2, TRAF2, PTPRD, TNFRSF10B, PTCH2, TAP1, JAM2, PECAM1, BTLA, RNF43, TSPAN33, MPIG6B, PILRA, PTGDR, NEGR1, ITGAL, NTRK2, TNFRSF19, FAS, SIRPG, PTPRG, IGSF5, CR1, ADGRE5, LDLR, MCAM, IL36R, IL18RAP, TLR1, SDC1, MPZL3, MGRN1, TPO, PLAU, DDR1, TGFBR1, IGF2R, CD151, EPHA4, IGF1R, VIPR1, VSIG4, LRP1, KCNH1, UNC5B, CD93, ECE1, PTPRO, HCST, TLR2, PDCD1, ITGAV, PLSCR4, BTN3A1, CX3CR1, TRPV2, CXCR3, TMEM67, TNFRSF10A, CD36, EPHA1, MERTK, EPHB1, PILRB, AQP1, ITGAX, SPACA6, CCR4, PCSK4, ACKR1, CD3D, PTPRS, KLRK1, SORCS1, VTCN1, PTPRJ, FZD1, EPHA2, MDGA1, KLRG2, PTPRC, TNFRSF11A, IL7R, IGSF9B, IL4R, TRPV6, PDE1C, TSPAN1, EPOR, F2R, CADM1, PTK7, DSG3, ITGB5, HTR7, FZD4, CD82, ALOX5, IL18R1, TNFRSF6B, PLXNB1, EDA2R, CD99, PLXNB2, ACVR2A, MMP14, PTPRF, DCC, CLEC2D, SIGLEC7, STAB1, ROR2, LPAR2, AXL, KLRG1, LRRC4, CD53, CCRL2, AMFR, RAMP1, CD40LG, CSF1R, ADCY2, IL6R, MST1R, ADGRG1, PRLR, SELPLG, ITGA1, FZD7, BMPR2, PCDHGB2, DPP4, RECK, EPHB4, BTN3A3, NTRK3, GPC1, DAG1, VCAM1, SCARF1, SDC3, CD247, ROR1, FURIN, PIGR, PTCH1, BACE1, ITGB4, ADAM10, ILDR1, LILRA1, CSF2RA, KREMEN1, LRRC4C, ACVR1C, LGR6, TFRC, CD163, LRP2, FCGR2A, IL20RA, FZD6, TNFRSF10D, CD55, APP, TCTN2, TNFRSF12A, PLD2, PCDHGA2, NRXN3, BTN3A2, ITGA8, ADGRL4, EPHA7, PVR, PATJ, NECTIN1, TMEM53, SV2B, SEMA6A, KLRC2, SIRPA, NPR2, NCSTN, OSCAR, ERBB2, CXADR, TREM1, SELL, LILRB2, IFNGR2, CLDN7, CCR5, ITGA10, MYLK, TYROBP, KLRC1, CD274, ITGB3, CACHD1, NPTN, JMJD6, TSPAN5, INSR, CLDN11, ICOS, RPSA, IL1RAPL2, PLXNA1, SLC9A1, JAML, CLDN8, EPHB6, NRP1, CD180, HAVCR2, NRP2, PLAT, FZD8, KCNA3, IL10RB, LRP11, TNFRSF1B, CD37, LRPAP1, NOTCH4, RET, TNFRSF14, TNFRSF25, ITGA11, TSPAN15, SDC2, SIGLEC10, ROBO3, ACKR4, CDH3, IL1RAPL1, TREM2, PCDHGB5, IL2RB, CD276, RYK, CXCR6, GPC4, ACVR1, CD27, ERBB3, EZR, LRP5, MAP4K2, FLT1, LRP8, ALCAM, ADAM17, IL1R1, IL27RA, SLAMF7, SORT1, FXYD1, C1R, TSPAN14, LTBR, PDGFRA, CXCR4, ADGRE2, ITGAM, LPAR1, ADCY9, CD7, CD63, SLC40A1, TLR4, FGFRL1, FGFR2, NOTCH2, C3AR1, ADAM9, FAT4, ENG, PDE1A, P2RY6, C5AR1, ITGA9, KCND2, LAT, ROBO2, SCN1B, CACNA1C, NOTCH1, TGFBR2, SEMA4D, FZD5, NOTCH3, CFB, PLXNA4, NRXN1, FPR1, ADORA2A, ADGRA2, PTGER3, CLEC2B, EPCAM, MPZL2, CD96, PODXL, ITGA5, IGSF21, CD69, IL15RA, JAM3, LPAR4, TMEM167A, SCARB1, CD44, DSG2, CD209, PLXNC1, LAIR1, LILRA6

Column: 41467_2025_66659_MOESM7_ESM.xlsx-Canonical_Marker-T
Genes (7): SKAP1, CD247, CD3D, CD3G, THEMIS, CD3E, NCOR2

Column: 41467_2025_66659_MOESM7_ESM.xlsx-Canonical_Marker-NK
Genes (12): ITGAL, ITGAM, NCAM1, NKG7, FCGR3A, KLRC4, KLRF1, KLRC2, KLRC3, KLRB1, KLRC1, KLRD1

Column: 41467_2025_66659_MOESM7_ESM.xlsx-Canonical_Marker-B
Genes (6): CD19, BLK, CD79A, CD79B, MS4A1, BANK1

Column: 41467_2025_66659_MOESM7_ESM.xlsx-Canonical_Marker-Plasma
Genes (7): SLAMF7, PIM2, CD38, TNFRSF13B, CD27, TNFRSF17, MZB1

Column: 41467_2025_66659_MOESM7_ESM.xlsx-Canonical_Marker-pDC
Genes (8): IRF7, JCHAIN, SERPINF1, GZMB, ITM2C, MZB1, IL3RA, LILRA4

Column: 41467_2025_66659_MOESM7_ESM.xlsx-Canonical_Marker-Monocyte
Genes (10): FCGR3A, ASAH1, CD14, IFITM2, S100A9, IFITM3, FCN1, VCAN, MS4A7, S100A8

Column: 41467_2025_66659_MOESM7_ESM.xlsx-Canonical_Marker-Macrophage
Genes (7): MSR1, CD163, MRC1, CD68, MERTK, C1QA, MS4A6A

Column: 41467_2025_66659_MOESM7_ESM.xlsx-Canonical_Marker-Mast
Genes (7): TPSB2, RGS2, RGS1, CPA3, TPSAB1, AREG, KIT

Column: 41467_2025_66659_MOESM7_ESM.xlsx-Canonical_Marker-CAF
Genes (7): RGS5, PDGFRA, COL1A1, ELN, COL1A2, FN1, BGN

Column: 41467_2025_66659_MOESM7_ESM.xlsx-Canonical_Marker-Epithelial
Genes (7): FOXA1, ESR1, KRT8, CSN2, CD24, KRT18, EPCAM

Column: 41467_2025_66659_MOESM7_ESM.xlsx-Canonical_Marker-Mesothelial
Genes (7): WT1, ITLN1, GALNT9, CALB2, HAS1, BNC1, VIPR2

Column: 41467_2025_66659_MOESM7_ESM.xlsx-Canonical_Marker-SMC
Genes (7): CNN1, MYH11, ACTA2, ACTG2, MYL9, PLN, TAGLN

Column: 41467_2025_66659_MOESM7_ESM.xlsx-Canonical_Marker-Pericyte
Genes (9): TRPC6, GJC1, CDH6, CSPG4, FHL5, GJA4, FAM162B, HIGD1B, LAMC3
